Paper: PMC6691955
Source: Rummagene, which extracts columns of genes from supplementary tables. Genes are given as human symbols even where the study used another organism, and not in the table's order.

Column: gutjnl-2019-318343supp003.xlsx-Sheet1-Gene_ID
Genes (11): FCRL5, GBP5, GZMH, GZMK, HP, IFI44L, IL18RAP, LGALSL, LY96, NUDT7, P2RY14

Column: gutjnl-2019-318343supp002.xlsx-Sheet1-Gene_ID
Genes (32): ANXA3, ARRDC4, B4GALT5, CCDC144A, CD274, CDV3, CHI3L1, EVI2A, FCRL5, FTL, GBP5, GCA, GPR15, GZMH, GZMK, HP, IFI44L, IL18RAP, LGALSL, LILRA3, LY96, NAMPT, NUDT7, P2RY14, PDCD1LG2, PLSCR1, ROPN1L, SOCS3, SRGN, TNFAIP6, ZNF117, ZNF493
